Paper: PMC7814589
Source: Rummagene, which extracts columns of genes from supplementary tables. Genes are given as human symbols even where the study used another organism, and not in the table's order.

Column: 12864_2020_7323_MOESM13_ESM.docx-0-Gene
Caption: osteoblasts induced for 14 days was detected by quantitative real-time PCR (q-PCR) (Additional file **13**)  Additional file 13:. Primer sequences used for amplification of horse genes (q-PCR)
Genes (10): WNT11 WNT5A ALPL COL6A1 WNT2 GAPDH CAMK2A WNT4 COL2A1 COL1A2

Column: 12864_2020_7323_MOESM14_ESM.docx-0-Gene
Caption: 11 and 12. Second, the expression of WNT pathway genes in osteoblasts induced for **14**  Additional file 14:. Primer sequences used for amplification of mouse genes (q-PCR)
Genes (11): ATF3 WNT5A MAPK10 FZD2 WNT4 WNT2 GAPDH CAMK2A EGR1 GHR WNT11
